Paper: PMC5474471
Source: Rummagene, which extracts columns of genes from supplementary tables. Genes are given as human symbols even where the study used another organism, and not in the table's order.

Column: fphar-08-00346.nxml--Gene
Caption: (cbioportal; http://www.cbioportal.org). On the other hand, excretion of steroid conjugates can be catalyzed by ABCC**4**  DHEA-S and E1-S transporters and estrogen biosynthetic enzymes in ovarian cancerOATP1B1OATP1B3OATP2B1OATP4A1OATP4C1ABCC1ABCC4ABCG2STSSULT1E1HSD17B1HSD17B2AKR1C3HSD3B1/2
Genes (13): ABCG2, SLCO2B1, STS, HSD17B2, HSD17B1, ABCC1, AKR1C3, SLCO4A1, SULT1E1, ABCC4, SLCO1B1, SLCO1B3, SLCO4C1
